Gene lists read by software from the paper's tables and supplementary files (Rummagene). Names were converted to human gene symbols, whatever the organism studied; row order is not kept.

Genes (429): ABCG1, ABHD17C, ABI3BP, ACE2, ACP1, ACTG2, ACTR3, ADAM33, ADAMTS1, ADAMTS4, ADAMTSL4, ADAR, ADH1B, AGR2, AHI1, AHNAK, AKAP12, ALAS1, ALB, ANXA1, ANXA2, ANXA4, APOA2, APOB, APOC1, APOC3, APOLD1, ARC, ARHGAP26, ARID5B, ASRGL1, ATF3, ATP1B3, ATP6V1C1, AUTS2, BCAS1, BCL6, BDKRB1, BET1, BGN, BLTP3A, BTG2, C16orf89, C6, C7, C8orf34, CASK, CAV1, CCDC80, CCL2, CCN1, CCNH, CCNL1, CD24, CD2AP, CD44, CD93, CDC25B, CDH11, CDH2, CDH3, CDKN1C, CDKN2A, CEACAM1, CEACAM5, CEACAM7, CEBPD, CES1, CHST4, CLDN1, CLDN18, CLDN2, CLPTM1, CLU, CNN1, CNN2, CNOT7, CNPY3, CNTN3, COL10A1, COL11A1, COL14A1, COL1A1, COL28A1, COL7A1, COL9A1, CP, CPA1, CPB1, CREM, CRISP3, CRISPLD2, CRY1, CRYAB, CSE1L, CSRNP1, CSRP2, CST2, CSTB, CTSB, CTSH, CXCL12, CXCL14, CXCL2, CYBB, DDI2, DDX3X, DENR, DES, DIO2, DLC1, DMKN, DNAJB1, DNM1, DOCK9, DRAM2, DSP, DTNA, DUOX2, DUSP1, EBF1, EGR1, EGR3, EIF4A1, EIF5, ELAPOR1, ELN, EMP1, EPAS1, ETV3, F11R, F2R, F3, FABP4, FAM107A, FAM3D, FAP, FBLN1, FBLN5, FBXO28, FCGBP, FDCSP, FGA, FGB, FGF19, FGFBP1, FGFR1, FHIT, FHL1, FLT1, FN1, FNDC1, FOS, FOSB, FOSL1, FOSL2, FOXF1, FOXP4, FSCN1, FXYD2, FXYD3, FXYD5, FXYD6, GABBR1, GABRB3, GADD45B, GALNT2, GASK1A, GC, GEM, GGH, GIPC1, GJB2, GLB1, GNB4, GNS, GPM6B, GPRC5A, GPX3, H1-0, H2AC8, H2BC5, H2BC9, H4C12, HAND2, HBB, HBD, HBEGF, HLA-DMB, HLA-DOA, HOPX, HOXC6, HPS3, HSP90B1, HSPB6, HSPB7, HTRA3, IFI30, IGFBP3, IGFBP5, IL2RG, IL32, IL33R, IL6ST, INAVA, INHBA, ITGA11, ITGA2, ITIH2, JUN, JUP, KCNJ16, KCTD1, KCTD12, KDM6B, KIAA1217, KIF26B, KLF2, KLF4, KLF9, KLK6, KRT17, KRT7, LAMA3, LAMB3, LAMC2, LAPTM5, LDB2, LDLR, LEF1, LMNA, LMOD1, LSAMP, LSR, LTF, LYZ, MAFF, MAGEF1, MAL2, MAP1B, MAP2K7, MAPK10, MAT2A, MATN3, MAZ, MCL1, MDK, MEDAG, MEST, MFAP4, MICAL2, MMP11, MMP19, MMP7, MPZ, MRPL3, MT1A, MT1M, MT2A, MUC4, MYADM, MYC, MYH11, MYH14, MYLK, NAMPT, NCAM1, NDE1, NEXN, NFASC, NFATC2, NFIA, NFIB, NFKBIA, NFKBIZ, NR2F6, NR4A1, NR4A2, NR4A3, NREP, NRK, NTM, NXF3, OAS1, OAS2, OCIAD2, OGN, OLFML2B, ONECUT2, ORM1, PAH, PALMD, PAPSS1, PAQR6, PBX1, PDE2A, PDK4, PECAM1, PFKFB3, PGAP1, PHLDA3, PIGR, PKIB, PKM, PLA2G2A, PLA2G7, PLAC8, PLD1, PLEK2, PLOD3, PLP1, PLP2, PLPP1, PLPP3, PLVAP, PNLIP, PNRC1, POLE3, PON2, POSTN, PPP1R13L, PRSS1, PSCA, PTBP3, PTGDS, PTGS2, PTK7, PTN, PYGO2, RASA1, RAVER2, RCAN2, REG4, RELN, RGMA, RGS2, RHOB, RHOJ, RNPC3, RPGR, RSPO3, RTN4, S100A11, S100P, SALL4, SCGB3A1, SEMA4A, SEMA6A, SGPL1, SH3BGRL2, SHANK3, SLC13A5, SLC17A4, SLC19A3, SLC38A1, SLC38A11, SLC4A4, SLC4A7, SLC5A1, SLC6A8, SMARCA2, SMARCE1, SMOC2, SNRPF, SOCS2, SOCS3, SORBS1, SORD, SOX4, SPARCL1, SPIDR, SPINT1, SPON2, SPRY1, SRSF5, SSBP2, SSR1, ST8SIA3, STEAP4, STXBP6, SULF1, SYNM, SYNPO2, TACSTD2, TAMALIN, TAPBP, TCF21, TCF7L2, TCN1, TENT5A, TFF2, TFF3, TGFBR3, THBD, THBS1, THBS2, TIMP1, TIPARP, TMEM107, TMEM50A, TNS3, TNS4, TOR1AIP2, TPP1, TRD, TRIB1, TRIM29, TRIM31, TRNP1, TSC22D2, TSPYL2, TUBB, TUBB2A, TUBB4B, TUBB6, UBE2C, UCHL5, UNC5B, VCAN, VEGFA, VIL1, WEE1, WFDC1, WNT10A, ZFAND5, ZFP36, ZG16B, ZNF331, ZSWIM6
Column: Supplementary_Data2.xlsx-Supplementary_Table_S2-Unnamed_1
Caption: value of (Log2FC)>1 and P<0.05 considered DEGs. All of the DEGs are listed in **Table SII**  Differentially expressed gene profiling for cholangiocarcinoma

Paper: PMC9366262
